Gene lists read by software from the paper's tables and supplementary files (Rummagene). Names were converted to human gene symbols, whatever the organism studied; row order is not kept.

Genes (7): FGF1, FGF10, FGF13, FGF16, FGF18, FGF2, FGF5
Column: 41232_2020_141_MOESM1_ESM.docx-0-Gene
Caption: KCs. The primers used in RT-PCR and quantitative RT-PCR are listed in Supplementary Table **S1**  Additional file 1. Supplementary Table 1. Sequence of primers used for RT-PCR. Supplementary Table 2. Sequence of primers used for quantitative RT-PCR are included

Genes (25): ALPL, BMP4, FGF1, FGF10, FGF13, FGF16, FGF18, FGF2, FGF5, FOXN1, HEY1, IGF1, KRT17, KRT75, LEF1, LRP4, MSX2, NOG, NOTCH1, RGS2, SOX2, SPRY4, TRPS1, WIF1, WNT5A
Column: 41232_2020_141_MOESM1_ESM.docx-1-Gene

Genes (9): FGF1, FGF10, FGF13, FGF18, FGF2, FGF20, FGF5, FGF7, FGF9
Column: 41232_2020_Article_141.nxml--Subfamily
Caption: Our review of the literature elucidated that nearly **1**  Summary of the role of fibroblast growth factors (FGFs) which influence on regeneration/neogenesis and growth/maintenance of hair follicle (HF)RegenerationNeogenesisFGF1s (1, 2)FGF1FGF2FGF4s (4, 6, 5)FGF5FGF7s (3, 7, 10, 22)FGF7FGF10FGF9s (9, 16, 20)FGF9FGF20FGF8s (8, 17, 18)FGF18FGF19s (19, 21, 23)FGF11s (11, 12, 13, 14)FGF13

Paper: PMC7507293
